Paper: PMC4995628
Source: Rummagene, which extracts columns of genes from supplementary tables. Genes are given as human symbols even where the study used another organism, and not in the table's order.

Column: 13073_2016_340_MOESM8_ESM.xlsx-corrs_cna-list-of-genes_ppin-hp-Table_S4_Correlation_analysis_of_drug_target_gene_expression_and_CNA_values
Genes (28): RXRA, SGK3, AURKB, IKBKE, ABL1, NTRK1, WEE1, PARP2, FLT3, BRAF, PRKAA1, MTOR, AKT1, RPS6KA1, AKT2, MAPK8, MAPK14, RET, PARP1, GSK3A, GSK3B, SMO, PTK2, JAK2, MDM2, SRC, RARA, CHEK1
